Paper: PMC4182858
Gene lists read by software from the paper's tables and supplementary files (Rummagene). Names were converted to human gene symbols, whatever the organism studied; row order is not kept.

Column: 12885_2013_4885_MOESM2_ESM.xlsx-StringDescription_CancerMarkers-String_descriptions_of_cancer_marker_proteins
Caption: Overall, from the list of **2**  Additional file 2: Title of data: List of cancer markers with associated biological and mass spectrometry information. Description of data: The table contains proteins identified in the MCF7 G1 stage of the cycle that were associated with the presence of cancer, their GO categorization, disease associations, and Kegg pathways. (XLSX 2 MB)
Genes (152): TXN UMPS RRM1 RAC1 VPS52 CBS ARPC1A IRS2 YWHAE RPA3 PPARG AAMP MSH2 MC1R PRDX2 PCNA GSTZ1 TPM1 ATP2A2 HSPA8 HPRT1 ACACA RELA MPG BCLAF1 PARP1 HSPA1A APEX1 COMT SOD1 ANXA2 PAK1 GSTM3 SOD2 AIP BAX CFL1 STAT1 ACTN1 ILK DIABLO PRDX6 CRK CTNNA1 MEN1 PDCD6 POR CTSB XPC CTNND1 PAWR SDHB CIITA HDAC2 PRDX3 POLG2 FEN1 GSR PGK1 TJP2 HSPE1 CAT PPP1CA BAIAP2 RECQL HSPA1L PHB1 MTA1 PRKDC LGALS3 GDAP1 GGH EPHX1 CTSD PTPN11 TXN2 XRCC5 PRDX5 NME1 CTBP1 ERCC2 RHOC MAPK14 GATA3 SFN XRCC1 CDC42 LGALS1 RAI1 GRB2 API5 CDC73 RAD23B HRAS POLR2B STAT3 NQO1 IRF3 GSTO1 CDK1 EDF1 CCAR1 CTBP2 SMAD2 MYH10 HDAC1 CTNNB1 GNAS NUMA1 AIFM1 BID TJP1 GIPC1 TP53BP1 RNH1 MTHFD1 CREBBP UQCRFS1 PDCD5 MSH6 PYCARD DIDO1 LGALS3BP MUC1 VEZF1 TMSB4X FADD MSH3 CYP24A1 BUB3 DDB2 LIG3 RB1 ARL6IP5 PPP1CB MT-ND2 RAD50 MBD2 TFRC PPP1R13L PRDX1 CUL1 PDCD7 RHOA SHC1 SHMT1 MKI67 XRCC6 RRM2B PTBP3 HTRA2 MGMT
